Paper: PMC11166364
Gene lists read by software from the paper's tables and supplementary files (Rummagene). Names were converted to human gene symbols, whatever the organism studied; row order is not kept.

Column: ACEL-23-e14135.nxml-TABLE_2-Gene
Genes (9): ADGRV1, OSBPL5, MCF2L, DENND3, SURF6, MGRN1, PI4KB, EVC, GRK6

Column: ACEL-23-e14135.nxml-TABLE_3-Gene
Genes (12): RASGRF1, L3MBTL1, MGRN1, HOXA2, ZBTB12, SLFN12, VARS1, TRIM39, PPT2, SGCE, TAPBP, KIAA0930
